Paper: PMC10854953
Source: Rummagene, which extracts columns of genes from supplementary tables. Genes are given as human symbols even where the study used another organism, and not in the table's order.

Column: cells-13-00239.nxml-Table_1-Gene
Genes (14): COL1A1, COL1A2, COL3A1, CYP27B1, FN1, GAPDH, IL6, MMP1, PDGFA, RORA, RORC, TGFB1, THBS1, VDR
